Source: Rummagene, which extracts columns of genes from supplementary tables. Genes are given as human symbols even where the study used another organism, and not in the table's order.

Genes (11): IL17RD, TNFRSF6B, PILRA, SERPING1, ERAP2, IL27RA, STARD5, PILRB, SNX1, TIE1, MST1
Column: 12890_2025_Article_4006.nxml-Table_1-Protein

Genes (694): CD300A, SEMA3C, EMILIN3, GGH, NTN4, ASPH, ZG16B, FLRT2, CLEC12A, DPP7, LGALS3BP, PCBD1, CTSD, OAS1, PSAP, APOB, LGMN, CYB5D2, CXCL16, TCN1, MMP1, SNCA, PRSS57, IL18, IL1R1, CNTN5, TMEM190, CD7, IDO1, CLIC5, GALNT16, CRYZ, APOF, INPP5B, ADA2, CD33, CRLF1, NTM, ALDH3A1, CSGALNACT2, IL7R, PYY, WFIKKN1, RECQL, CTSF, LRRN1, ADAM12, C9, NMB, GSTO1, CCL5, NMRAL1, ENTPD5, OSMR, ERLEC1, ANG, TYMP, DSG2, SIGLEC9, IGLL1, GP6, CFHR5, F11, CST6, RARRES2, XCL1, ADAM22, CBLN4, NTNG1, LILRB1, IL1RN, COL6A1, HSD17B14, APOA1, VWA2, PENK, ALCAM, DPT, S100A7, IL23R, PKDCC, CLMP, XXYLT1, BPIFA2, CACNA2D3, SCUBE1, RRM2B, CCL15, C7, SIGLEC14, NUDT9, MAN1A2, C5, CHRDL2, CNTN1, CDCP1, GLO1, PCYOX1, CCL14, GFRA2, HAVCR2, SERPINF1, TIMP3, PROK2, KIAA2013, PPA1, FUT5, CDH11, PGM1, IFNLR1, CD300C, HSP90B1, PXDN, IL12RB2, PTN, CXCL11, METTL24, FGF2, DNER, GAA, FAM171B, CCDC126, SCARF1, IL1RAP, AFM, MMP7, WFIKKN2, CRELD1, CD5L, GSTM3, REG4, DPEP1, ADGRE2, CST2, DKK2, PDE5A, NCAM2, IL12B, AMY1A, MMP12, ATP1B2, NID2, FLT4, APOL1, RELT, EVA1C, SERPINA11, NTRK3, PLAT, ENTPD1, RET, SPINK5, SPON2, PSG4, SMOC1, LRPAP1, NPTX1, HBZ, CCNH, AZU1, LPA, MAPKAPK2, QPCTL, TAPBPL, GLCE, VEGFA, CRTAM, EPHB6, ACP5, CPM, NRP1, RAB6B, PLAUR, GLTPD2, SELL, CA6, C1QC, CCN2, PSAPL1, THBS4, TYRO3, ADAM23, BTD, C1QTNF5, TREML1, RNASE6, TNFRSF6B, TMEM132C, PEAR1, CXCL10, HSPB1, FCN1, VEGFC, IGDCC4, CNTNAP2, MANSC4, CCN5, FAM20A, LILRB5, LILRA6, POGLUT3, IL5RA, LILRA4, PZP, SEMA3G, ACE, BTNL8, C1QL1, PPIE, RARRES1, ACP1, MAN1C1, CPB1, MANBA, POSTN, CLEC1B, PRCP, CTSS, FKBP7, RETN, TCN2, APOH, AKR1A1, FCGR2B, FGFR3, LILRA3, CREB3L4, IL16, HDHD2, IL10RB, FLRT3, FAH, SEMA4C, ESAM, ACP6, PTPRU, PDCD1LG2, CPXM1, LANCL1, SIRPB1, KLRB1, THSD1, LGALS3, SPINK2, QSOX1, AHSG, PATE4, RSPO4, CCL25, PTGFRN, PCDH9, RGMA, DLL1, CROT, CST7, POGLUT1, CST1, PRXL2A, B3GNT8, PCOLCE, KIAA1549L, CPNE1, ESD, PIANP, CEL, ITIH2, LRP12, NUDT12, SPARCL1, GFRAL, CD274, PEBP1, NAGK, PDGFD, BPI, SIRPG, IL17RB, SPON1, MANSC1, MAN2B2, MMP9, MANEA, SWAP70, CHST9, GLRX2, AKR1C1, POMGNT2, CFHR1, PLA2G2A, NCAM1, LAMC2, CD14, GNRH2, SEMA3E, CPZ, CLEC11A, ARFIP1, RGMB, TF, BCAN, PTGR1, LEPR, TFF1, CSF1, FCER2, LGALS9, EDAR, ADH4, NFASC, WFDC5, APCS, MBL2, WFDC1, DSC2, GPC5, PPT1, QPCT, CTRB1, FGL1, REG3G, FCRL4, LSAMP, HPSE, VIT, FTCD, ADAM19, AFP, CTSB, IL7, IL18RAP, COLEC12, NRP2, ROR1, THBS2, SFTPB, POFUT1, FUT3, FUT8, CCL27, TNFRSF11A, SECTM1, CBR3, ADAMTS13, APOA5, KLK8, GDI2, FABP1, COL18A1, TIMP2, SPOCK2, NPTXR, COL15A1, TMEM106B, NEGR1, PDIA3, MAPK13, ENDOU, CRTAC1, WARS1, IGFBP7, ISG15, SVEP1, VWC2, C3, ECM1, ACHE, HPX, FSTL1, GPNMB, FCN2, MIA, UST, TNFAIP6, SELPLG, B4GALT6, PCSK1, ALPP, JAM3, CD55, CNTN4, CRISPLD2, TIRAP, ICAM1, FCN3, CCN4, IFNAR1, TPST1, LRRC15, NPNT, TEPSIN, RNASE3, AKR1B1, BOC, MATN4, F13B, MCAM, SFRP4, PREP, CFH, CHIT1, ENPP5, TREM2, AKR7A2, RMDN1, LRRC4C, FRZB, SCG3, PAM, OSCAR, IFI16, GP1BA, FMOD, GP5, LRP11, CA8, CLEC3B, PNLIPRP2, SMPD1, C1QTNF3, MPO, EBI3, MXRA7, ULBP3, TNFRSF19, MGP, CASP3, CPA4, SERPINA4, CST5, CLEC4C, ADM, SHANK3, EPHB2, IL36R, UBASH3B, SPINK1, OLFM2, MRC2, CCL8, CRISP2, SPINK6, ERO1B, HGFAC, MFAP2, PDCD5, RNASE2, S100A4, PLXNA1, SHBG, LHB, TMEM132D, CAPG, CHL1, BPIFB1, AP1G2, CNP, TIE1, ASIP, KNG1, BPNT2, CYTL1, MANF, IL1R2, ASPN, FAM151A, MMP8, PF4V1, CREG1, OLFM1, OAF, LMNB1, TGFB1, NCR1, C1orf56, CNTFR, GKN2, PLAU, ANGPTL1, SIGLEC6, RPN1, PGLYRP2, B4GALT2, SIGLEC7, SPINT3, PSMB1, C1RL, RNASE4, NAGPA, PSG3, ADIPOQ, MYORG, SHMT1, SOD3, SPINT2, ICAM5, GRAMD1C, GZMM, CCL4, TEK, FGFBP3, MGAT2, NAAA, RFESD, CKM, PRDX6, GNLY, KLK13, CCL4L1, PDLIM4, CD59, PRTN3, NPW, CPQ, SIRPA, TGFBI, ERAP1, ART3, PPIL1, POFUT3, PTGDS, ST3GAL6, QDPR, DKK1, IGFLR1, TIMP4, CP, NOG, UROS, ENPP7, IGFBP5, HPGDS, CDON, BST1, B3GLCT, HP, COCH, RIDA, ISLR2, PRSS22, GALP, PLEKHA7, GSTA1, PTHLH, EFEMP1, LRIG3, PIP, NEO1, FETUB, CST3, SERPINA3, SCARF2, SERPINF2, FAM3D, DEFB104A, RSPO3, REG1A, UCMA, HIBCH, HS6ST1, RNASE1, GSN, SLAMF7, AGT, AOC1, GPC1, KLK10, PDIA5, CALCOCO2, CRP, CNDP1, GRN, QSOX2, DNAJC30, CTSC, SPATA20, CPB2, FN1, B4GALT1, IL6ST, APOBEC3G, NT5C, PLXNB2, LECT2, CRHBP, ALPG, ITIH5, CTSH, IGF2R, PLXNC1, CLN5, IDUA, ORM1, CCL23, CA3, FCRL6, HDGF, TNFRSF10B, SPOCK3, SEMA4D, ST3GAL1, RBP4, LAG3, KDR, NTN1, CA10, CBR1, NQO1, DUT, PCSK9, TXNDC15, SLITRK3, FAM3B, FCGR3B, IL15RA, PLA2R1, ERAP2, MFGE8, MTHFS, PPID, F7, SERPINA1, MTRF1L, NPPB, LILRA5, TREML2, MMP10, GSTP1, LCT, CCL18, CD200R1, SULT2A1, TMEM132A, ARHGAP1, GPX7, DCBLD2, CFHR4, LRP8, CBLN1, CD177, IL11RA, LGALS2, UXS1, GFRA1, ADH7, UNC5D, LY9, CSF2RB, CCL3L1, CA1, RNPEP, PI3, LMAN2L, DKK3, GNPTG, SIGLEC12, APMAP, ADH5, CD300E, IL17RA, IL18R1, CCL16, GNMT, C4BPA, OBP2B, LYVE1, RTN4R, ART4, DYNLL2, CA13, CXCL6, CST4, VSIR, LIPN, PLG, SERPINE2, FCRL3, MSMB, OXT, TPST2, NELL1, CDNF, B3GALT6, PGLYRP1, CFI, TREM1, SEMA5A, VAV1, IL27RA, AMY2B, CD48, EGF, MGAT4B, H6PD, SELP
Column: 12890_2025_4006_MOESM1_ESM.xlsx-S1-Unnamed_1

Genes (6): TIE1, ADAM19, MMP12, SMPD1, ERAP2, IL27RA
Column: 12890_2025_4006_MOESM1_ESM.xlsx-S3-Unnamed_7

Paper: PMC12641967
